Paper: PMC12206905
Gene lists read by software from the paper's tables and supplementary files (Rummagene). Names were converted to human gene symbols, whatever the organism studied; row order is not kept.

Column: jir-18-8243.nxml-Table_2-Exposures
Genes (17): ABI1, ACSL1, ACTN4, CHST15, CTNNA1, CXCL8, CYSTM1, DBNDD1, DNASE1L3, EPHX1, IGFBP7, PIK3R1, PRKCSH, RDH5, TNFAIP2, TNFSF10, TRIM8
